Paper: PMC10638181
Gene lists read by software from the paper's tables and supplementary files (Rummagene). Names were converted to human gene symbols, whatever the organism studied; row order is not kept.

Column: 11060_2023_4471_MOESM4_ESM.docx-0-AKT1
Caption: 16 patients progressed after osimertinib and developed LM with CSF and plasma genotyping (Table **S4**)  Supplementary file4 (DOCX 14 KB)
Genes (21): XRCC1, TSC2, BTK, KMT2C, PTEN, CYP3A4, RELN, SDC4, EGFR, JAK1, GSTT1, STK11, NQO1, CDK6, CREBBP, ERCC4, ARAF, FRG1, MYC, ATRX, SMAD4

Column: 11060_2023_4471_MOESM4_ESM.docx-0-AKT2
Caption: 16 patients progressed after osimertinib and developed LM with CSF and plasma genotyping (Table **S4**)  Supplementary file4 (DOCX 14 KB)
Genes (19): NBN, CYP3A5, GATA4, ARID1A, TET2, SETD2, NRAS, TYMS, FAT1, HDAC9, CTNNB1, AXL, PDGFRA, CDK8, JAK2, MED12, PTPN11, RET, SMARCA4

Column: 11060_2023_4471_MOESM4_ESM.docx-0-AKT3
Caption: 16 patients progressed after osimertinib and developed LM with CSF and plasma genotyping (Table **S4**)  Supplementary file4 (DOCX 14 KB)
Genes (20): GNAS, MET, CD74, NTRK1, ERBB3, DDR2, CYLD, FBXW7, TGFBR2, RHOA, PDGFRB, KRAS, ARID2, SMARCB1, SF3B1, CDKN1B, U2AF1, HGF, QKI, NF1

Column: 11060_2023_4471_MOESM4_ESM.docx-0-ALK
Caption: 16 patients progressed after osimertinib and developed LM with CSF and plasma genotyping (Table **S4**)  Supplementary file4 (DOCX 14 KB)
Genes (22): MLH1, SLC34A2, RICTOR, UGT1A1, CYP2B6, KEAP1, NF2, CDKN2A, DHFR, ERBB4, GRIN2A, BRAF, HRAS, SOX2, FGFR1, RAF1, LRP1B, NTRK3, CDA, TP53, ASXL1, PIK3CA

Column: 11060_2023_4471_MOESM4_ESM.docx-0-APC
Caption: 16 patients progressed after osimertinib and developed LM with CSF and plasma genotyping (Table **S4**)  Supplementary file4 (DOCX 14 KB)
Genes (22): LZTR1, CDKN2B, GSTM1, CYP2C19, PIK3CD, PBRM1, TPMT, ERCC1, KIT, STAG2, IDH1, DNMT3A, ATM, SMAD2, MTHFR, VEGFA, ROS1, NFE2L2, RB1, CDH1, BRCA1, FGFR3

Column: 11060_2023_4471_MOESM4_ESM.docx-0-AR
Caption: 16 patients progressed after osimertinib and developed LM with CSF and plasma genotyping (Table **S4**)  Supplementary file4 (DOCX 14 KB)
Genes (18): GSTP1, RECQL4, MTOR, PIK3R1, IDH2, STAT3, DPYD, NOTCH1, SBDS, ERCC2, WRN, CYP2D6, BRIP1, TSC1, ATR, SMAD3, CDK4, CHEK2
